Paper: PMC9191825
Source: Rummagene, which extracts columns of genes from supplementary tables. Genes are given as human symbols even where the study used another organism, and not in the table's order.

Column: CTM2-12-e856-s003.xlsx-Recovered_vs_Mortality-Unnamed_7
Caption: Supporting information  Click here for additional data file
Genes (90): A2ML1, ACTG1, ACTN4, ADIRF, AHCY, AHNAK2, ANXA11, B3GNT3, B4GALT1, BPIFA1, CAPN5, CD300E, CDC42BPB, CDCP1, CES1, CHTF8, CLSTN1, CRNN, CRYBG2, CTSK, CXCR5, DUSP5, ECM1, EEIG1, EMP1, EPHA2, FBP1, FUT3, GABRA2, GBA1, GIPC1, GSTA2, HSPB8, IL36A, ITPKC, JUP, KRT16, KRT19, KRT4, KRT78, KRT80, LNX1, LPAR4, LST1, MAL, MALL, MECOM, MSX1, MT-ND4L, MUC1, MUC20, MUC21, MUC4, MYZAP, NIBAN2, NUCB1, PARD3, PERP, PLIN3, PLS3, PPL, PRRC2A, PRSS22, QSOX1, RHCG, RHOF, RNF169, S100A14, SBK1, SCNN1B, SDC4, SEC24C, SLC20A2, SORT1, SPINK5, SPINT1, SPNS2, SRRM4, ST14, ST3GAL4, TBC1D9B, TGM3, TJP1, TMEM40, TMPRSS11B, TPRG1L, TRIM16, VAT1, ZMYM3, ZNF185

Column: CTM2-12-e856-s003.xlsx-Sub-phenotypes-Unnamed_7
Caption: Supporting information  Click here for additional data file
Genes (67): A2ML1, ACTG1, ADAM28, ADIRF, AHCY, ANXA11, CA12, CCL20, CCN1, CD300E, CDCP1, CES1, CFB, CPA4, CRNN, CTSK, DONSON, ECM1, FAM180B, FCAR, FGFR3, GABRA2, GCHFR, GDF15, GSTA2, H2BC8, HLA-A, HLA-C, HMGA1, HSPA1A, HSPB8, IGFBP3, IL1R2, ITGA2, JAG1, KRT24, KRT4, LAD1, LPAR4, LST1, MAL, MECOM, MSX1, MUC21, MUC22, NIBAN2, NLRP3, NOMO1, NOS2, PLEKHM1, PRRG3, S100A10, S100A2, SBK1, SEC24C, SFN, SLC20A2, SPNS2, SRRM4, TBC1D9B, TGM3, THBS1, TMEM40, TMPRSS11B, TRIM16, XDH, ZMYM3

Column: CTM2-12-e856-s003.xlsx-Respiratory_support_groups-Unnamed_7
Caption: Supporting information  Click here for additional data file
Genes (123): ACR, ADRA2A, ADRA2C, AKR7L, ALOXE3, ALPG, AMY1A, APOC4, ARC, ARL9, ARSI, BEND5, BMP2, C1QTNF4, C1QTNF7, CCL20, CDCA2, CFB, CFD, CGB1, CLEC14A, CLEC2L, COXFA4L2, CR2, CXCL14, CYGB, CYLC2, DDTL, DPEP2, DTX1, ECEL1, EDN2, EGFL8, ESRRB, FAM171A2, FAM181B, FAM240A, FJX1, FNDC10, FSCN2, GABRA2, GCHFR, GMCL2, GSTM1, GYPB, HAS1, HJV, HLA-DMB, HLA-DQA1, HOXB9, HSPA1A, HUS1B, ICAM5, IFNE, IHH, IL11, IL18RAP, IL22RA1, INAFM1, JCHAIN, KCNK4, KDM4E, KHDRBS2, KLF15, KRT17, KRTAP10-5, KRTAP4-12, LRRC4C, LST1, MADCAM1, MAP1LC3B2, MCHR1, MECOM, MMRN2, MSX2, MUC22, MYADML2, MYMX, MYOD1, NEU1, NTSR2, NXPH1, OLIG1, OR1J1, OR4D10, OR6C70, PCDHA7, PCDHB10, PINX1, PIP4K2B, POM121L12, POPDC3, PRR23B, PTGDR2, RHBDL1, RNF39, RTN4RL2, SACK1C, SAXO5, SBK1, SHISA3, SNAP91, SNORC, SOAT2, SOST, SOWAHA, SP7, SP9, SPATC1, SPMIP1, SPSB4, SSTR5, SYCP3, TDRD6, TEX19, THBS1, TMEM151A, TNN, TUBA3D, UTS2R, VCX3A, ZNF705D, ZNF837

Column: CTM2-12-e856-s001.xlsx-Sheet1-Logistic_Regression_Analysis_for_dependence_of_Age_on_Genes
Caption: Supporting information  Click here for additional data file
Genes (16): ADAM28, CA12, FCAR, FGFR3, GDF15, HLA-A, HSPA1A, IL1R2, JAG1, MUC22, NLRP3, NOMO1, NOS2, PRRG3, S100A2, THBS1

Column: CTM2-12-e856-s001.xlsx-Sheet1-Unnamed_3
Caption: Supporting information  Click here for additional data file
Genes (32): A2ML1, AHCY, CCL20, CD300E, CES1, CRNN, CTSK, DONSON, ECM1, FAM180B, GABRA2, GCHFR, GSTA2, HLA-C, HSPB8, KRT4, LPAR4, LST1, MAL, MECOM, MSX1, MUC21, NIBAN2, SBK1, SEC24C, SLC20A2, SPNS2, SRRM4, TGM3, TMEM40, TMPRSS11B, ZMYM3
